Paper: PMC7729505
Source: Rummagene, which extracts columns of genes from supplementary tables. Genes are given as human symbols even where the study used another organism, and not in the table's order.

Column: ijms-21-09099.nxml--Gene
Caption: as previously described [10]. The primers used for real-time quantitative PCR are presented in **Table A1**  Sequence of the primers used in quantitative real-time PCR reactionsANPBNPCol1A1Col3A1MMP2MMP9MMP12TIMP1TIMP2IL6TNF-αPBGD
Genes (9): HMBS, IL6, MMP12, MMP2, MMP9, NPPA, NPPB, TIMP1, TIMP2
